Paper: PMC10847333
Gene lists read by software from the paper's tables and supplementary files (Rummagene). Names were converted to human gene symbols, whatever the organism studied; row order is not kept.

Column: fnins-18-1272786.nxml-Table_1-Gene
Genes (24): CABP2 CLRN1 GJB2 KCNE1 KCNQ1 KCNQ4 KLHL18 LHFPL5 MSRB3 MYO6 NDP OTOF PCDH15 PJVK SLC17A8 SLC26A4 SLC26A5 STRC SYNE4 TMC1 TMPRSS3 USH1C USH1G WHRN
